Paper: PMC10261726
Gene lists read by software from the paper's tables and supplementary files (Rummagene). Names were converted to human gene symbols, whatever the organism studied; row order is not kept.

Column: FSN3-11-3287.nxml--Fraction
Caption: The chromatogram of peptide fractions generated from soy whey is shown in Figure **1**  Antioxidant and antimicrobial activity of peptide fractions isolated from soy whey (mean ± standard deviation)F1F2F3F4F5F7F8F9
Genes (6): F9 F8 F3 F5 F7 F2
